Source: Rummagene, which extracts columns of genes from supplementary tables. Genes are given as human symbols even where the study used another organism, and not in the table's order.

Genes (99): AIRE, ALX1, ALX4, AR, ATF2, ATF4, BACH2, BPTF, CDC5L, CREB1, CRX, CUX2, DBP, EBF1, EP300, ESR1, FOSL2, FOXD3, FOXL1, FOXM1, FOXN1, FOXP1, FOXP3, FOXQ1, GATA4, GFI1, GFI1B, GTF2I, GZF1, HIC1, HIF1A, HLF, HMX1, HNF1A, IKZF2, IRF7, JUN, KLF4, MAFB, MAZ, MECOM, MTF1, MYB, MYBL2, MZF1, NFE2, NFE2L1, NFE2L2, NFIL3, NFIX, NKX3-1, NKX3-2, NR1H4, NR3C1, NR6A1, NRF1, PATZ1, PAX5, PAX6, PAX8, PBX1, PDX1, POU1F1, POU5F1, POU6F1, PRDM1, RBPJ, REST, RFX1, RORA, RREB1, SOX17, SOX2, SOX5, SP1, SPI1, SPIB, SPZ1, SRF, TBP, TBXT, TEAD1, TEF, TFAP2B, TFAP4, TFCP2, TFDP1, TGIF1, TLX2, TOPORS, XBP1, YY1, ZBTB14, ZBTB16, ZBTB18, ZBTB6, ZNF143, ZNF148, ZNF384
Column: 41598_2018_30702_MOESM4_ESM.xlsx-Kmeans_Clusters-Motif
Caption: Suppl Table 3A-MARA clusters FGF2

Genes (27): EGR1, ELF1, ELF2, ELF4, ELK1, ELK4, FOXP1, GABPA, GABPB1, GTF2I, IRF1, IRF2, MAZ, MEIS1, MZF1, NFKB1, NFYA, NFYB, NFYC, NKX3-1, RELA, SP1, TBP, TCF12, TCF3, TCF4, ZNF143
Column: 41598_2018_30702_MOESM5_ESM.xlsx-tf_prom-TF; 41598_2018_30702_MOESM5_ESM.xlsx-tf_gene-TF
Caption: Suppl Table 3B-MARA clusters IL1

Genes (808): ABI3BP, ACP1, ACTB, ACTN4, ACTR2, ACTR3, ADAM10, ADAM12, ADAMTS4, ADAR, ADRM1, AGPAT1, AGPS, AIMP1, AKAP12, AKIRIN1, AKNAD1, ALCAM, ALDOA, AMD1, AMPD3, ANAPC1, ANAPC13, ANKRA2, ANTXR1, ANXA1, AP2B1, AP3D1, AP5M1, APLP2, APP, ARCN1, ARF1, ARF3, ARHGAP1, ARID4B, ARL3, ARL5B, ARPC5, ASPH, ATF4, ATG12, ATG5, ATP2A2, ATP2B4, ATP5F1C, ATP5PD, ATP6AP2, ATP6V0C, ATP6V0D1, ATP6V1D, B2M, BABAM1, BACC1, BACE1, BAX, BCL2A1, BCLAF1, BGN, BIRC2, BIRC3, BNIP1, BNIP3L, BORCS8, BORCS8-MEF2B, BSG, BTF3, BTG1, BTN3A3, BUB3, BUD23, BUD31, BZW1, C11orf24, C11orf58, C12orf57, C12orf75, C1GALT1C1, C1R, C3, C6orf62, CAB39, CALD1, CALM1, CALM2, CALM3, CALR, CALU, CANX, CAP1, CAPZA1, CASP4, CASP7, CASP8, CAV1, CBR3, CCAR2, CCDC47, CCDC50, CCL20, CCL7, CCN4, CCND1, CCNG1, CD274, CD2BP2, CD44, CD59, CDC123, CDC27, CDC42, CDC42EP3, CDH2, CEBPD, CERCAM, CFLAR, CGGBP1, CHD4, CHMP5, CHST2, CIAPIN1, CKS2, CLCC1, CLDN12, CLIC4, CLINT1, CLPTM1L, CLTA, CLTC, CNN3, COA6, COL1A1, COMMD2, COPA, COPB2, CORO1C, COX4I1, CRABP2, CREB3L1, CRIPT, CRTAP, CSF1, CSNK2B, CSTF1, CSTF3, CTNNB1, CTSA, CTSK, CTSO, CTSZ, CTTN, CUEDC2, CWC15, CXCL1, CXCL2, CXCL3, CXCL5, CXCL6, CXCL8, CYB5A, CYBRD1, CYLD, DAP, DAP3, DARS1, DAZAP2, DCAF13, DCBLD2, DCTN3, DCTN5, DCUN1D5, DDA1, DDX1, DDX47, DDX5, DDX60L, DESI1, DGUOK, DKK3, DLST, DNAJA1, DNAJC19, DPP4, DPYSL2, DPYSL3, DR1, DRAM1, DRC8, DRG2, DTX3L, DUSP10, DYNLT3, EEF1B2, EEF1G, EEF2, EFEMP1, EHD1, EHF, EIF2A, EIF2AK2, EIF2AK3, EIF3B, EIF3M, EIF4EBP2, ELOF1, EMC1, EMC4, EMC7, ERAP1, ERAP2, ERLEC1, ETNK1, ETS1, ETS2, EVA1A, F3, FAM114A2, FAM177A1, FAM32A, FAP, FAS, FBLIM1, FBLN5, FBN1, FBXO22, FDPS, FDX2, FIP1L1, FKBP2, FN1, FNDC3B, FRMD4A, FTL, FTO, FUBP3, FYRD1, G3BP2, GBE1, GBP1, GBP3, GFPT2, GGNBP2, GMFB, GMPPA, GNAI3, GNB1, GNB2, GNG11, GNL3L, GNPTG, GNS, GOLM2, GORASP2, GPR107, GPS1, GPX8, GRB2, GREM1, GTF2B, GTF3C3, GTF3C6, GYS1, H1-10, H2AC11, H2AC12, H2AC13, H2AC15, H2AC16, H2AC17, H2AC6, H2AZ1, H3-3A, H3-3B, H3C1, H3C10, H3C11, H3C12, H3C2, H3C3, H3C4, H3C6, H3C7, H3C8, H4C1, H4C11, H4C12, H4C13, H4C14, H4C15, H4C16, H4C2, H4C3, H4C4, H4C5, H4C6, H4C8, H4C9, HARS1, HAT1, HAX1, HCCS, HDAC9, HDHD2, HEG1, HIGD2A, HIKESHI, HIVEP2, HK1, HLA-B, HNRNPA2B1, HNRNPAB, HNRNPD, HNRNPDL, HNRNPF, HNRNPH1, HNRNPH2, HNRNPUL2, HOXB4, HSP90AA1, HSP90B1, HSPA8, HSPH1, HYOU1, HYPK, IDH3B, IER3, IFI35, IFI44, IFI6, IFIT5, IFNGR2, IGF2BP3, IL32, IL4R, IL6, INF2, IPO9, IRF1, ISG15, ITGB1, ITM2C, JAGN1, JARID2, JKAMP, JPT1, KARS1, KDELR3, KHDRBS1, KIAA1191, KIAA1217, KLC1, KPNA2, KPNA6, KPNB1, KSR1, KXD1, LAMC1, LAPTM4A, LARS1, LCMT1, LEPR, LEPROT, LGALS1, LHPP, LIMA1, LIMD2, LRP10, LRP12, LRRC59, LSM12, LUC7L2, LUC7L3, LYPLA1, LZTS2, MAGED1, MAGED2, MALSU1, MAML2, MAP1A, MAP1B, MAP3K11, MAP3K20, MAP3K8, MAP4, MAPK6, MAT2A, MBNL2, MCL1, MCRS1, MED15, MEF2B, MEIS1, METAP2, METTL9, MFAP3, MFN1, MFN2, MICA, MICAL3, MIMS2, MMP3, MRPL16, MRPL3, MRPS18B, MRPS22, MRPS27, MRTFB, MSRB3, MSX1, MTMR14, MYH9, MYL12A, MYOF, NAA15, NAA20, NARS1, NAV3, NDUFA7, NDUFA9, NDUFB5, NDUFS1, NDUFS7, NDUFV1, NECAP2, NEDD4, NEK9, NEU1, NFE2L1, NFKB1, NFKB2, NFKBIA, NFKBIB, NFKBIE, NGRN, NKX3-1, NMI, NOC2L, NOL7, NONO, NPTN, NREP, NSL1, NSUN2, NUDC, NUDT5, NUDT9, NUP153, OAZ1, OGFOD1, OGFR, OPTN, OTUB2, P4HA1, P4HB, PA2G4, PABPC1, PABPC4, PAFAH1B2, PAIP2, PAMR1, PANX1, PAPOLA, PAPPA, PARP12, PARVA, PCID2, PDAP1, PDCD1LG2, PDCD6IP, PDE7B, PDGFRA, PDGFRB, PDIA3, PDIA4, PDIA5, PDIA6, PDLIM1, PDLIM5, PEA15, PFDN2, PFN1, PGRMC2, PHACTR2, PHAX, PHLDA1, PICALM, PIGF, PIGV, PIK3CA, PINK1, PLAT, PLAUR, PLPP1, PMM2, PMPCB, POLR2K, POLR3A, POLR3D, POMGNT1, POMP, PPHLN1, PPP1R11, PPP1R2, PPP4C, PRDM1, PRDX1, PRDX2, PRKAR1A, PRPF4, PRPF40A, PRPF6, PRRX1, PRSS23, PSEN1, PSMA4, PSMA6, PSMB10, PSMB8, PSMC2, PSMD11, PSMD12, PSMD14, PSMD7, PSME1, PSME2, PSME3, PTBP1, PTMS, PTPN1, PTPN2, PTRH2, PTTG1IP, PTX3, QRICH1, RAB11A, RAB11B, RAB12, RAB18, RAB31, RAB7A, RAB8A, RAC1, RALA, RAMAC, RARS1, RB1CC1, RBM17, RBM4, RCN1, RELB, RFX5, RHBDD2, RHOA, RIGI, RING1, RIPK2, RNF10, RNF185, RNF187, RNF25, RO60, RPF2, RPL10, RPL22L1, RPL26, RPL26L1, RPL29, RPL30, RPL31, RPL5, RPL6, RPN1, RPN2, RPS18, RPS20, RPS28, RPS3, RRAD, RRAGA, RRAS, RRP15, RSL1D1, RSU1, RTF2, RTN3, S100A11, S1PR2, SAA1, SAR1A, SAT1, SCARA3, SCARB2, SDAD1, SDC4, SEC11A, SEC22B, SEC23B, SEC23IP, SEC24A, SEC24C, SEC31A, SEL1L, SEPHS2, SERINC3, SERPINE1, SET, SETDB1, SEZ6L2, SF3A1, SF3B2, SF3B3, SF3B6, SFPQ, SFRP1, SGTA, SH3PXD2A, SHC1, SHISA5, SKP1, SLC10A7, SLC25A17, SLC25A5, SLC2A1, SMAP2, SMARCA4, SMARCA5, SMARCD1, SMIM12, SMIM15, SMIM7, SMS, SMU1, SNAI2, SNF8, SNRNP27, SNRPB, SNRPB2, SNRPD1, SNX19, SOD1, SON, SP100, SP110, SPARC, SPDL1, SPTAN1, SPTBN1, SQSTM1, SRA1, SREK1IP1, SRGN, SRP14, SRP54, SRP72, SS18, SSR1, SSRP1, ST7, STAT1, STRADA, STRAP, STX12, SUB1, SUMO1, SUMO2, SUPV3L1, SYAP1, SYCP2L, SYNJ2, SYT11, SZRD1, TAF13, TAF7, TAP1, TAP2, TAPBP, TAPBPL, TASOR2, TAX1BP1, TERF2IP, TFE3, TFG, TGIF1, THBS1, THOC2, TIMM13, TIMMDC1, TIPRL, TM9SF1, TMA7, TMBIM4, TMBIM6, TMCO1, TMED2, TMED4, TMED7, TMED7-TICAM2, TMEM109, TMEM14B, TMEM167A, TMEM184B, TMEM184C, TMEM203, TMEM230, TMEM245, TMEM33, TMEM50A, TMEM59, TMEM60, TMEM63B, TMSB10, TMX1, TNC, TNFAIP2, TNFAIP3, TNFAIP6, TNFRSF10D, TNFRSF1B, TNFSF12, TNFSF12-TNFSF13, TNFSF9, TNIP1, TNIP3, TNKS, TPM1, TPRG1L, TPT1, TRAF3, TRAF3IP2, TRAPPC1, TREX1, TRIM21, TRIM22, TRIM38, TRIM56, TRIO, TSPAN6, TSR1, TTC4, TUBA1A, TUBA1B, TUBB2A, TUBB4B, TUBG1, U2AF1, UBA52, UBB, UBC, UBE2I, UBE2N, UBE2R2, UBE2V2, UBE2Z, UBE4A, UBLCP1, UFD1, UFM1, UGGT1, UHMK1, UNC50, USO1, USP14, USP16, USP22, USP33, UST, UTP3, VAMP2, VAMP3, VAPA, VCAN, VIM, VMP1, VPS25, VPS52, VPS53, WASL, WBP2, WDR11, WDR73, WWP2, XIAP, XPO6, XRCC5, XRN2, YES1, YIPF4, YIPF5, YKT6, YME1L1, YTHDF2, YWHAB, YWHAE, YWHAQ, YWHAZ, ZC3H12A, ZC3H12C, ZC3HAV1, ZNF207, ZNF226, ZNF234, ZNF277, ZNF460, ZNF512B, ZNF622, ZNRD2, ZSCAN2, ZYX
Column: 41598_2018_30702_MOESM5_ESM.xlsx-tf_gene-Target_Gene
Caption: Suppl Table 3B-MARA clusters IL1

Genes (105): AIRE, ALX1, ALX4, AR, ARID5B, ATF2, ATF4, ATF6, BACH2, BPTF, CDC5L, CREB1, CRX, CUX2, DBP, EBF1, EP300, ESR1, FOSL2, FOXA2, FOXD3, FOXL1, FOXM1, FOXN1, FOXP1, FOXP3, FOXQ1, GATA4, GATA6, GFI1, GFI1B, GTF2I, GZF1, HES1, HIC1, HIF1A, HLF, HMX1, HNF1A, IKZF1, IKZF2, IRF7, JUN, KLF4, LMO2, MAFB, MAZ, MECOM, MTF1, MYB, MYBL2, MYOD1, MZF1, NFE2, NFE2L1, NFE2L2, NFIL3, NKX3-1, NKX3-2, NR1H4, NR3C1, NR6A1, NRF1, PATZ1, PAX2, PAX5, PAX6, PAX8, PDX1, POU1F1, POU5F1, POU6F1, PRDM1, RBPJ, REST, RFX1, RORA, RREB1, SOX17, SOX2, SP1, SPI1, SPIB, SRF, TBP, TBXT, TEAD1, TEF, TFAP2B, TFAP4, TFCP2, TFDP1, TGIF1, TOPORS, TP53, YY1, ZBTB14, ZBTB16, ZBTB18, ZBTB6, ZEB1, ZNF143, ZNF148, ZNF384, ZNF423
Column: 41598_2018_30702_MOESM5_ESM.xlsx-Kmeans_Clusters-Motif
Caption: Suppl Table 3B-MARA clusters IL1

Paper: PMC6120868 (part 2 of 2)
